Paper: PMC12752029
Gene lists read by software from the paper's tables and supplementary files (Rummagene). Names were converted to human gene symbols, whatever the organism studied; row order is not kept.

Column: 12885_2025_15284_MOESM2_ESM.xls-STable_2_upregulated_Tarbase-Supplementary_Table_2_List_of_top_20_significantly_differentially_expressed_upregulated_miRNAs_and_gene_interaction_in_Tarbase
Genes (1500): AARS1, ABCA7, ABCE1, ABHD2, ABHD5, ABI1, ABT1, ACACA, ACACB, ACAP1, ACAT2, ACSL3, ACTB, ACTG1, ACTN1, ACVR1, ADAM9, ADAR, ADCY1, ADGRL2, ADNP, AFF4, AGFG1, AGFG2, AGO1, AGO2, AGO3, AGO4, AHCTF1, AHCY, AHR, AJUBA, AKAP10, AKAP9, AKIRIN1, AKT1, ALG11, ANAPC13, ANAPC2, ANGPT2, ANK2, ANKRD12, ANKRD13D, ANKRD17, ANKRD50, ANLN, AP1G1, AP3M1, AP3M2, AP3S1, APP, AR, ARCN1, AREL1, ARF3, ARFGAP1, ARFGEF1, ARHGAP21, ARHGAP26, ARHGAP29, ARHGAP32, ARHGEF10, ARHGEF12, ARHGEF18, ARHGEF5, ARID1A, ARID1B, ARID2, ARID4B, ARID5B, ARIH2, ARK2C, ARL4C, ARL6IP1, ARL6IP5, ARMC1, ARPC2, ARPC5, ARPP19, ASF1B, ASH1L, ASPH, ASPM, ASXL2, ATAD2, ATF1, ATF3, ATF7IP, ATG9A, ATN1, ATP1A1, ATP2B4, ATP6V0D1, ATP6V1B2, ATP6V1C1, ATP6V1G1, ATP7A, ATPAF1, ATRN, ATRX, ATXN1L, ATXN2L, ATXN7L1, ATXN7L3, AURKB, AUTS2, AXIN1, AXL, AZIN1, B3GALT6, B4GALT2, BAZ1A, BAZ2A, BAZ2B, BBX, BCL11A, BCLAF1, BCO2, BCOR, BHLHE41, BIRC6, BLCAP, BLTP2, BMI1, BMPR2, BNIP2, BORCS7, BRD4, BRDT, BRI3, BRMS1L, BRPF1, BSDC1, BSN, BTBD1, BTF3, BTF3L4, BTG1, BUB1, C1D, C1QBP, CACNA2D2, CADPS, CALM1, CALM2, CALR, CAMSAP2, CAMTA1, CAND1, CAP1, CAPRIN1, CAPRIN2, CAPZA1, CASC3, CASK, CASP8AP2, CBFA2T3, CBX3, CBX6, CBY1, CCDC102B, CCDC18, CCDC47, CCDC6, CCDC88A, CCDC92, CCN1, CCNB1, CCNE1, CCNG2, CCNI, CCNT2, CCSER2, CCT2, CD44, CDC123, CDC45, CDCA2, CDCA7, CDIP1, CDK12, CDK13, CDK19, CDK4, CDK6, CDKN1A, CDKN1B, CDV3, CEBPB, CECR2, CELF1, CELSR3, CEMIP2, CENPF, CENPK, CENPO, CEP120, CEP350, CERK, CERS2, CERS6, CFHR5, CFL2, CHD4, CHD6, CHERP, CHIC1, CHMP3, CHN1, CHORDC1, CHTF8, CIB2, CIP2A, CIZ1, CKAP2, CKAP4, CKAP5, CLASP1, CLDN12, CLIC4, CLIP1, CLIP3, CLIP4, CLNS1A, CLOCK, CLSTN1, CLTC, CLUH, CMTM3, CMTR2, CNBP, CNEP1R1, CNIH1, CNIH4, CNOT1, CNOT6, CNOT7, COBL, COG5, COL19A1, COL4A2, COL6A2, COL9A2, COP1, COPS2, COPS6, COQ9, COX6A1, CPA4, CPSF2, CREB1, CREBBP, CRIM1, CRK, CRKL, CRMP1, CROT, CRYBG3, CS, CSDE1, CSE1L, CSGALNACT2, CSNK1G1, CSNK1G3, CSNK2A1, CSTPP1, CTDSPL2, CTNNAL1, CTNND1, CTSA, CUX1, CXCL5, CYP51A1, CYTH3, DARS1, DAZAP1, DAZAP2, DBN1, DBNL, DCAF7, DCLRE1B, DCP1A, DCP2, DCTN4, DCTPP1, DCUN1D3, DCX, DDHD1, DDI2, DDIT4, DDR1, DDX19B, DDX24, DDX3X, DDX5, DDX51, DDX6, DENND1B, DENND4B, DENND4C, DERL2, DGUOK, DIAPH1, DICER1, DIXDC1, DLC1, DLD, DLGAP1, DMPK, DNAAF5, DNAH1, DNAJB9, DNAJC10, DNM2, DNMBP, DNMT3B, DNTTIP2, DOCK6, DOK2, DOP1B, DPY19L4, DPYSL2, DROSHA, DSC2, DSCC1, DSTYK, DTNBP1, DUSP4, DUSP7, DYNC1H1, DYRK1A, DYRK2, E2F1, EDEM1, EEA1, EEF1A1, EEF1A2, EEF2, EFCAB14, EFEMP1, EGFR, EGR1, EIF2AK1, EIF2AK2, EIF2AK3, EIF2D, EIF2S3, EIF3A, EIF3D, EIF3M, EIF4G2, EIF5A, ELAVL1, ELF1, ELL2, ELOA, EMC2, ENC1, ENO1, ENPP5, ENTPD6, EPAS1, EPB41L2, EPC1, EPC2, EPHA2, EPHX1, EPHX4, EPRS1, EPS15, EPS15L1, ERBIN, ERC2, ERGIC3, ESRP2, ETS2, ETV1, ETV5, EWSR1, EXO1, EXOC6B, EXPH5, EXT1, EYA3, FADS2, FAF2, FAM111A, FAM135A, FAM13A, FAM168B, FAM169A, FAM199X, FAM50B, FANCD2, FANCM, FAR1, FAR2, FASN, FASTKD2, FAT4, FBL, FBN1, FBN2, FBRS, FBXL4, FBXL5, FBXO21, FBXO3, FBXO30, FBXO45, FBXW11, FBXW7, FEM1C, FGD1, FGF2, FGFR1OP2, FHIP2A, FIGN, FKBP11, FKBP3, FLNA, FLNB, FLOT1, FN1, FNBP1L, FNDC3A, FNDC3B, FNIP2, FOSL2, FOXC1, FOXF2, FOXG1, FOXK2, FOXM1, FOXN3, FOXO3, FOXP1, FOXP2, FRS2, FSTL1, FUS, FZD8, G3BP1, G3BP2, GABARAP, GABPB1, GABRA2, GABRB3, GALNTL6, GAN, GANAB, GAPDH, GATAD2B, GDA, GDE1, GDF11, GEMIN8, GFPT1, GGNBP2, GHITM, GIGYF1, GLIS3, GLO1, GLT8D1, GLTP, GLYR1, GNA13, GNAI1, GNAZ, GNB1, GNE, GNL2, GNPDA2, GNS, GOLGA1, GOLGA7, GOPC, GPBP1, GPD2, GPI, GPM6A, GPN3, GPR107, GPR137C, GPRIN3, GRB2, GRM5, GRSF1, GSK3B, GTF2H1, GULP1, GXYLT1, H1-3, H2AC17, H2AX, H2BC17, H3-3B, H3-5, H3C2, H3C6, H4C11, H4C2, HADH, HAX1, HDLBP, HEATR5A, HEBP2, HECTD2, HECTD4, HERC1, HERPUD1, HEXB, HIBCH, HIF1A, HIPK1, HIPK2, HIPK3, HIRA, HIVEP2, HLA-DRA, HMCN1, HMG20B, HMGA2, HMX3, HNRNPA0, HNRNPA1, HNRNPA1L2, HNRNPA2B1, HNRNPA3, HNRNPC, HNRNPDL, HNRNPK, HNRNPUL1, HP1BP3, HPRT1, HSD17B13, HSD17B4, HSP90AA1, HSP90AB1, HSPA13, HSPB1, HSPH1, HUWE1, HYOU1, ICE1, ICMT, IDE, IER3, IER3IP1, IFI30, IGF1R, IGF2BP1, IGF2BP3, IGFBP4, IKZF2, ILK, IMMT, IMPDH2, INO80, INO80D, INPP5K, INSIG1, INSIG2, INTS5, INTU, IP6K1, IPMK, IPO9, IQCE, IRF2, IRF4, IRS1, ITGB1, ITGB5, ITM2B, ITPK1, ITPRID2, JADE1, JADE2, JAG2, JAK2, JARID2, JKAMP, JMJD1C, JMY, JPH1, JPT1, JRKL, JUP, KANSL1, KANSL2, KATNAL1, KBTBD2, KCNG3, KCNT2, KCTD10, KCTD8, KDELR2, KDM3A, KDM5A, KDM5B, KDM6A, KDM7A, KIAA2013, KIF13A, KIF1A, KIF21B, KIF2A, KIF2C, KIF5B, KIF9, KLC4, KLF10, KLHDC3, KLHL15, KLHL21, KLHL26, KLHL36, KLHL7, KMT2A, KMT2B, KMT2D, KNTC1, KPNA2, KPNA4, KPNA6, KPNB1, KRTCAP2, KTI12, LAMA3, LAMB1, LAMB3, LANCL2, LAPTM4A, LAPTM4B, LARS1, LATS1, LATS2, LCOR, LDOC1, LEFTY1, LGALS1, LGR4, LIG3, LIMCH1, LIN28A, LIN28B, LMAN1, LMAN2L, LMBR1L, LMNA, LMNB1, LPCAT4, LRP1, LRP8, LRPPRC, LRR1, LRRC1, LRRC47, LRRC57, LRRC58, LRRC59, LRRC8B, LSM14A, LSS, LTN1, LUC7L2, LUC7L3, LYRM4, LYRM7, M6PR, MACF1, MAGED1, MAML2, MAP3K1, MAP3K2, MAP3K21, MAP3K3, MAP3K9, MAP4, MAP4K2, MAP4K4, MAPK1IP1L, MAPK3, MAPK6, MAPK8, MAPRE1, MARCKS, MARK2, MARVELD1, MAT2A, MATN2, MATR3, MAU2, MBIP, MBNL1, MCM2, MCM7, MDM2, MDM4, MEAF6, MED1, MED12L, MED13, MED14, MED31, MED6, MED7, MEF2C, MEF2D, MET, METTL13, METTL16, METTL21A, METTL3, MEX3C, MFAP3L, MFF, MGAT2, MGAT4B, MICB, MICU3, MIER3, MINDY2, MIOS, MKI67, MKRN1, MLLT1, MLLT6, MLXIP, MMACHC, MMADHC, MMP24, MMS22L, MN1, MOB1A, MORC3, MORF4L1, MORF4L2, MPRIP, MPV17L2, MRPL15, MRPL19, MRPL37, MRPL51, MRPS16, MRPS27, MRPS35, MSH2, MSH6, MSI2, MSL1, MSL2, MSMO1, MT-ND5, MTF1, MTF2, MTMR4, MTPAP, MTPN, MUC5B, MYCBP2, MYH11, MYH9, MYLIP, MYO5A, N4BP2, NAA25, NAA50, NAB2, NADK2, NAP1L1, NARS1, NBEAL2, NBR1, NCAPD2, NCKAP1, NCOA3, NCOA4, NCOA6, NCOA7, NCOR2, NDEL1, NDUFA8, NDUFC2, NECTIN1, NEDD4, NELL2, NES, NEU3, NEXMIF, NF1, NFATC3, NFE2L1, NFE2L2, NFIB, NFIL3, NFRKB, NFYC, NHLRC3, NHSL3, NIPAL1, NKTR, NME1, NME1-NME2, NOC2L, NOCT, NOP56, NOP9, NOTCH2, NOTCH3, NPAS2, NPC1, NPEPPS, NPTN, NR1D2, NR2C1, NR3C1, NRBP1, NRIP1, NRP1, NSD3, NSG1, NSUN7, NT5C1B-RDH14, NUCKS1, NUCLEOLIN, NUFIP2, NUP153, NUP205, NUP210, NWD2, OGA, OGT, OR7C2, ORC6, OSBPL10, OTUD1, OTUD3, OTUD4, P2RX5, PACC1, PAF1, PAFAH1B1, PAFAH1B3, PAK1, PAK2, PALS1, PAM, PAN3, PANK1, PANK3, PANX1, PAPOLA, PARD6G, PATL1, PATZ1, PAXBP1, PBX3, PCDH1, PCNX1, PCNX2, PDCD10, PDE4D, PDE7A, PDGFB, PDIA6, PDIK1L, PDK3, PDP1, PDZD11, PEDS1, PEG10, PEX26, PFKL, PFKP, PFN2, PGAP1, PGK1, PGRMC1, PHB2, PHC3, PHF12, PHF13, PHF6, PHGDH, PHKA1, PHLPP2, PIAS2, PIGA, PIK3C2A, PIKFYVE, PIP4P1, PIPOX, PITPNB, PIWIL4, PJA1, PKD1, PKMYT1, PKN2, PLAG1, PLAGL2, PLEKHA1, PLK1, PLK3, PLOD2, PLPP1, PLPPR4, PLS3, PLXNA2, PLXNB2, PLXND1, PMPCB, PNISR, PODXL, POF1B, POFUT1, POGZ, POLE3, POLG, POLQ, POLR1E, POLR2B, POLR2J, POLR2J3, POMGNT2, PON2, POP5, PPA2, PPAN, PPAN-P2RY11, PPL, PPM1B, PPP1CA, PPP1CB, PPP1R12A, PPP1R13B, PPP1R15B, PPP1R8, PPP2CB, PPP2R1A, PPP2R2A, PPP3CA, PPP4R1, PPP4R2, PPP4R3A, PPP6R1, PPP6R3, PPT2, PPTC7, PRC1, PRDM15, PRDM4, PRDX1, PRDX4, PRICKLE2, PRKAA1, PRKAB2, PRKG1, PROSER1, PRPF19, PRPF38B, PRPF40A, PRPF8, PRR12, PRRC2A, PRRC2C, PSAP, PSAT1, PSMA2, PSMB2, PSMC2, PSMD1, PSMD2, PTAR1, PTBP2, PTDSS1, PTEN, PTGFRN, PTGS1, PTP4A2, PTPN13, PTPN14, PTPN2, PTPN3, PTPN4, PTPRD, PTPRF, PTPRS, PTPRU, PTRH1, PTTG1IP, PUF60, PUM1, PUM2, PURA, PXDN, PXN, PYGB, QKI, QSER1, RAB10, RAB11FIP1, RAB11FIP2, RAB11FIP5, RAB12, RAB3D, RAB40B, RAB5B, RAB5C, RAB6A, RAB7A, RAB8A, RACK1, RAD21, RANBP10, RANBP6, RAP1A, RAPGEF2, RASAL2, RASL11B, RASSF1, RB1, RBBP7, RBFOX2, RBM12, RBM12B, RBM23, RBM26, RBM27, RBM3, RBM43, RBPJ, RBSN, RC3H2, RCOR1, RELCH, REPIN1, RERE, REXO1, RFC1, RFX7, RGMB, RGSL1, RHBDF1, RHEBL1, RHOA, RHOBTB1, RHOF, RMDN3, RNF139, RNF166, RNF217, RNF31, RNF38, RNF4, RNPEP, RO60, ROR1, RPL13A, RPL15, RPL22, RPL27, RPL27A, RPL31, RPL35A, RPL4, RPL5, RPLP0, RPN2, RPP40, RPS11, RPS18, RPS24, RPS3, RPS4X, RPS5, RPS6KA3, RPTOR, RRM2, RRM2B, RSBN1, RSBN1L, RSL24D1, RSPRY1, RTF1, RTF2, RTL10, RTN3, RTN4, S100PBP, S1PR3, SACK1F, SACK1H, SACS, SAFB, SALL1, SAMD4B, SAMD8, SAMTOR, SAP18, SAR1B, SAT1, SBNO1, SCAF4, SCAF8, SCP2, SCYL2, SDC1, SDC2, SDC4, SDSL, SEC24C, SEC63, SECISBP2L, SEH1L, SEL1L3, SELENOF, SELENOT, SEMA3A, SEMA6A, SEMA6D, SEMA7A, SEPTIN11, SERPINE1, SERPINH1, SERTAD2, SESN1, SESN3, SESTD1, SETBP1, SETD5, SETD7, SETDB1, SF3B1, SF3B2, SF3B3, SFT2D2, SFXN1, SGPL1, SH2D7, SHC1, SHMT2, SHROOM3, SIK1, SIN3B, SINHCAF, SIPA1L3, SIRT5, SKA2, SKIL, SKP2, SLAIN2, SLC16A1, SLC16A7, SLC25A17, SLC25A38, SLC25A44, SLC25A46, SLC2A1, SLC30A1, SLC30A7, SLC35E1, SLC35F3, SLC35F5, SLC35H1, SLC37A3, SLC38A1, SLC38A7, SLC39A4, SLC41A1, SLC52A2, SLC67A2, SLC6A8, SLC71A1, SLC71A2, SLC7A1, SLC7A5, SLF1, SMAD2, SMAD5, SMARCA2, SMARCA4, SMARCAD1, SMC1A, SMC2, SMG1, SMG8, SMIM13, SMOC1, SNAI2, SNRNP200, SNX10, SNX12, SNX2, SNX5, SOCS4, SOCS5, SOD2, SON, SOS1, SOX11, SOX4, SOX9, SP1, SPAG9, SPATS2L, SPEN, SPINT2, SPIRE1, SPOPL, SPPL3, SPRED1, SPRY4, SPTAN1, SPTLC1, SPTLC2, SQOR, SQSTM1, SRD5A1, SRF, SRRM2, SRSF1, SRSF10, SRSF11, SRSF2, SRSF6, SRSF7, SSB, SSH1, SSR1, SSRP1, SSX2IP, ST7L, STAG1, STAG2, STARD13, STAT3, STK38L, STK4, STK40, STX12, STX16, STX3, SUB1, SUPT16H, SUPT20H, SUPT6H, SURF4, SUSD6, SUV39H2, SUZ12, SYNE2, SYNE3, SYNRG, SYPL1, TAB2, TAF10, TAF15, TAF2, TAF4B, TAOK1, TAPT1, TARS1, TASOR, TASOR2, TAX1BP1, TBC1D15, TBC1D19, TBC1D9, TBL1XR1, TCAIM, TCERG1, TCF7L1, TCF7L2, TCIRG1, TEAD1, TERF2IP, TEX2, TFAP4, TFRC, TGFB2, TGFBR1, TGFBR2, TGS1, THBS1, THEM6, TIMM17A, TIMM22, TIMMDC1, TIPARP, TJP1, TLNRD1, TM9SF3, TMBIM6, TMCC1, TMED5, TMED8, TMEM107, TMEM109, TMEM161A, TMEM165, TMEM170B, TMEM209, TMEM237, TMEM245, TMEM248, TMEM254, TMEM59, TMEM63A, TMEM64, TMPO, TNFRSF10B, TNFRSF12A, TNFRSF21, TNPO1, TNPO2, TNPO3, TNRC18, TNRC6A, TNRC6B, TOB1, TOB2, TOMM70, TONSL, TOR1A, TP53INP1, TPGS2, TPT1, TRAF3, TRAP1, TRAPPC6B, TRIB1, TRIB3, TRIM2, TRIM22, TRIM28, TRIM36, TRIM71, TRIP12, TRMT1L, TRPS1, TRRAP, TRUB1, TSC1, TSC22D2, TSPAN6, TSPAN9, TSR1, TTC1, TTC17, TTN, TUBA1A, TUBA1B, TUBB4B, TUG1, TXNIP, TXNL1, UBAP2L, UBE2A, UBE2D2, UBE2D3, UBE2E2, UBE2Q1, UBE2Z, UBE3A, UBE3C, UBQLN1, UBQLN2, UBR4, UBR5, UBXN2A, UBXN7, UGP2, UHMK1, UNC50, UNG, USP1, USP13, USP19, USP28, USP32, USP34, USP36, USP42, USP46, USP8, USP9X, UTP25, UVSSA, VAMP3, VCAN, VEZF1, VGLL4, VIRMA, VMP1, VPS33A, VPS72, VTA1, WAC, WDHD1, WDR20, WDR26, WDR47, WDR75, WDR82, WEE1, WFS1, WNK1, WNT2, WSB1, WWP2, WWTR1, XBP1, XPO1, XPO4, XPOT, YAP1, YARS1, YBX1, YOD1, YTHDF1, YTHDF3, YWHAZ, YY1, ZBED5, ZBED6, ZBTB10, ZBTB2, ZBTB20, ZBTB22, ZBTB34, ZBTB4, ZBTB41, ZBTB5, ZBTB7A, ZBTB7B, ZC3H12C, ZC3H14, ZDHHC18, ZDHHC3, ZDHHC5, ZDHHC9, ZFAND3, ZFC3H1, ZFP36, ZFP36L2, ZFP91, ZFYVE9, ZHX1, ZIC5, ZKSCAN1, ZMAT3, ZNF100, ZNF106, ZNF14, ZNF202, ZNF223, ZNF254, ZNF268, ZNF274, ZNF280B, ZNF280D, ZNF281, ZNF284, ZNF292, ZNF317, ZNF367, ZNF385A, ZNF391, ZNF431, ZNF460, ZNF470, ZNF473, ZNF518A, ZNF521, ZNF567, ZNF574, ZNF605, ZNF609, ZNF618, ZNF620, ZNF639, ZNF681, ZNF700, ZNF706, ZNF711, ZNF714, ZNF740, ZNF770, ZNF8, ZNF800, ZNF81, ZNF829, ZNFX1, ZNRF2, ZSCAN25, ZSWIM6, ZSWIM8, ZYX

Column: 12885_2025_15284_MOESM2_ESM.xls-STable_2_upregulated_Tarbase-Unnamed_1
Genes (1509): AARS1, ABCA7, ABCE1, ABHD2, ABHD5, ABI1, ABT1, ACACA, ACACB, ACAP1, ACAT2, ACSL3, ACTB, ACTG1, ACTN1, ACVR1, ADAM9, ADAR, ADCY1, ADGRL2, ADNP, AFF4, AGFG1, AGFG2, AGO1, AGO2, AGO3, AGO4, AHCTF1, AHCY, AHR, AJUBA, AKAP10, AKAP9, AKIRIN1, AKT1, ALG11, ANAPC13, ANAPC2, ANGPT2, ANK2, ANKRD12, ANKRD13D, ANKRD17, ANKRD50, ANLN, AP1G1, AP3M1, AP3M2, AP3S1, APP, AR, ARCN1, AREL1, ARF3, ARFGAP1, ARFGEF1, ARHGAP21, ARHGAP26, ARHGAP29, ARHGAP32, ARHGEF10, ARHGEF12, ARHGEF18, ARHGEF5, ARID1A, ARID1B, ARID2, ARID4B, ARID5B, ARIH2, ARK2C, ARK2N, ARL4C, ARL6IP1, ARL6IP5, ARMC1, ARPC2, ARPC5, ARPP19, ASF1B, ASH1L, ASPH, ASPM, ASXL2, ATAD2, ATF1, ATF3, ATF7IP, ATG9A, ATN1, ATP1A1, ATP2B4, ATP6V0D1, ATP6V1B2, ATP6V1C1, ATP6V1G1, ATP7A, ATPAF1, ATRN, ATRX, ATXN1L, ATXN2L, ATXN7L1, ATXN7L3, AURKB, AUTS2, AXIN1, AXL, AZIN1, B3GALT6, B4GALT2, BAZ1A, BAZ2A, BAZ2B, BBX, BCL11A, BCLAF1, BCO2, BCOR, BHLHE41, BIRC6, BLCAP, BLTP2, BMI1, BMPR2, BNIP2, BORCS7, BRD4, BRDT, BRI3, BRMS1L, BRPF1, BSDC1, BSN, BTBD1, BTF3, BTF3L4, BTG1, BUB1, C12orf76, C18orf32, C1D, C1QBP, C21orf91, C22orf39, C6orf62, C8orf34, CACNA2D2, CADPS, CALM1, CALM2, CALR, CAMSAP2, CAMTA1, CAND1, CAP1, CAPRIN1, CAPRIN2, CAPZA1, CASC3, CASK, CASP8AP2, CBFA2T3, CBX3, CBX6, CBY1, CCDC102B, CCDC18, CCDC47, CCDC6, CCDC88A, CCDC92, CCN1, CCNB1, CCNE1, CCNG2, CCNI, CCNT2, CCSER2, CCT2, CD44, CDC123, CDC45, CDCA2, CDCA7, CDIP1, CDK12, CDK13, CDK19, CDK4, CDK6, CDKN1A, CDKN1B, CDV3, CEBPB, CECR2, CELF1, CELSR3, CEMIP2, CENPF, CENPK, CENPO, CEP120, CEP350, CERK, CERS2, CERS6, CFHR5, CFL2, CHD4, CHD6, CHERP, CHIC1, CHMP3, CHN1, CHORDC1, CHTF8, CIB2, CIP2A, CIZ1, CKAP2, CKAP4, CKAP5, CLASP1, CLDN12, CLIC4, CLIP1, CLIP3, CLIP4, CLNS1A, CLOCK, CLSTN1, CLTC, CLUH, CMTM3, CMTR2, CNBP, CNEP1R1, CNIH1, CNIH4, CNOT1, CNOT6, CNOT7, COBL, COG5, COL19A1, COL4A2, COL6A2, COL9A2, COP1, COPS2, COPS6, COQ9, COX6A1, CPA4, CPSF2, CREB1, CREBBP, CRIM1, CRK, CRKL, CRMP1, CROT, CRYBG3, CS, CSDE1, CSE1L, CSGALNACT2, CSNK1G1, CSNK1G3, CSNK2A1, CSTPP1, CTDSPL2, CTNNAL1, CTNND1, CTSA, CUX1, CXCL5, CYP51A1, CYTH3, DARS1, DAZAP1, DAZAP2, DBN1, DBNL, DCAF7, DCLRE1B, DCP1A, DCP2, DCTN4, DCTPP1, DCUN1D3, DCX, DDHD1, DDI2, DDIT4, DDR1, DDX19B, DDX24, DDX3X, DDX5, DDX51, DDX6, DENND1B, DENND4B, DENND4C, DERL2, DGUOK, DIAPH1, DICER1, DIXDC1, DLC1, DLD, DLGAP1, DMPK, DNAAF5, DNAH1, DNAJB9, DNAJC10, DNM2, DNMBP, DNMT3B, DNTTIP2, DOCK6, DOK2, DOP1B, DPY19L4, DPYSL2, DROSHA, DSC2, DSCC1, DSTYK, DTNBP1, DUSP4, DUSP7, DYNC1H1, DYRK1A, DYRK2, E2F1, EDEM1, EEA1, EEF1A1, EEF1A2, EEF2, EFCAB14, EFEMP1, EGFR, EGR1, EIF2AK1, EIF2AK2, EIF2AK3, EIF2D, EIF2S3, EIF3A, EIF3D, EIF3M, EIF4G2, EIF5A, ELAVL1, ELF1, ELL2, ELOA, EMC2, ENC1, ENO1, ENPP5, ENTPD6, EPAS1, EPB41L2, EPC1, EPC2, EPHA2, EPHX1, EPHX4, EPRS1, EPS15, EPS15L1, ERBIN, ERC2, ERGIC3, ESRP2, ETS2, ETV1, ETV5, EWSR1, EXO1, EXOC6B, EXPH5, EXT1, EYA3, FADS2, FAF2, FAM111A, FAM135A, FAM13A, FAM168B, FAM169A, FAM199X, FAM50B, FANCD2, FANCM, FAR1, FAR2, FASN, FASTKD2, FAT4, FBL, FBN1, FBN2, FBRS, FBXL4, FBXL5, FBXO21, FBXO3, FBXO30, FBXO45, FBXW11, FBXW7, FEM1C, FGD1, FGF2, FGFR1OP2, FHIP2A, FIGN, FKBP11, FKBP3, FLNA, FLNB, FLOT1, FN1, FNBP1L, FNDC3A, FNDC3B, FNIP2, FOSL2, FOXC1, FOXF2, FOXG1, FOXK2, FOXM1, FOXN3, FOXO3, FOXP1, FOXP2, FRS2, FSTL1, FUS, FZD8, G3BP1, G3BP2, GABARAP, GABPB1, GABRA2, GABRB3, GALNTL6, GAN, GANAB, GAPDH, GARS1, GATAD2B, GDA, GDE1, GDF11, GEMIN8, GFPT1, GGNBP2, GHITM, GIGYF1, GLIS3, GLO1, GLT8D1, GLTP, GLYR1, GNA13, GNAI1, GNAZ, GNB1, GNE, GNL2, GNPDA2, GNS, GOLGA1, GOLGA7, GOPC, GPBP1, GPD2, GPI, GPM6A, GPN3, GPR107, GPR137C, GPRIN3, GRB2, GRM5, GRSF1, GSK3B, GTF2H1, GULP1, GXYLT1, H1-3, H2AC17, H2AX, H2BC17, H2BC8, H3-3B, H3-5, H3C6, H4C11, H4C2, HADH, HAX1, HDLBP, HEATR5A, HEBP2, HECTD2, HECTD4, HERC1, HERPUD1, HEXB, HIBCH, HIF1A, HIPK1, HIPK2, HIPK3, HIRA, HIVEP2, HLA-DRA, HMCN1, HMG20B, HMGA2, HMX3, HNRNPA0, HNRNPA1, HNRNPA1L2, HNRNPA2B1, HNRNPA3, HNRNPC, HNRNPDL, HNRNPK, HNRNPUL1, HP1BP3, HPRT1, HSD17B13, HSD17B4, HSP90AA1, HSP90AB1, HSPA13, HSPB1, HSPH1, HUWE1, HYOU1, ICE1, ICMT, IDE, IER3, IER3IP1, IFI30, IGF1R, IGF2BP1, IGF2BP3, IGFBP4, IKZF2, ILK, IMMT, IMPDH2, INO80, INO80D, INPP5K, INSIG1, INSIG2, INTS5, INTU, IP6K1, IPMK, IPO9, IQCE, IRF2, IRF4, IRS1, ITGB1, ITGB5, ITM2B, ITPK1, ITPRID2, JADE1, JADE2, JAG2, JAK2, JARID2, JKAMP, JMJD1C, JMY, JPH1, JPT1, JRKL, JUP, KANSL1, KANSL2, KATNAL1, KBTBD2, KCNG3, KCNT2, KCTD10, KCTD8, KDELR2, KDM3A, KDM5A, KDM5B, KDM6A, KDM7A, KIAA2013, KIF13A, KIF1A, KIF21B, KIF2A, KIF2C, KIF5B, KIF9, KLC4, KLF10, KLHDC3, KLHL15, KLHL21, KLHL26, KLHL36, KLHL7, KMT2A, KMT2B, KMT2D, KNTC1, KPNA2, KPNA4, KPNA6, KPNB1, KRTCAP2, KTI12, LAMA3, LAMB1, LAMB3, LANCL2, LAPTM4A, LAPTM4B, LARS1, LATS1, LATS2, LCOR, LDOC1, LEFTY1, LGALS1, LGR4, LIG3, LIMCH1, LIN28A, LIN28B, LMAN1, LMAN2L, LMBR1L, LMNA, LMNB1, LOC128125822, LPCAT4, LRP1, LRP8, LRPPRC, LRR1, LRRC1, LRRC47, LRRC57, LRRC58, LRRC59, LRRC8B, LSM14A, LSS, LTN1, LUC7L2, LUC7L3, LYRM4, LYRM7, M6PR, MACF1, MAGED1, MAML2, MAP3K1, MAP3K2, MAP3K21, MAP3K3, MAP3K9, MAP4, MAP4K2, MAP4K4, MAPK1IP1L, MAPK3, MAPK6, MAPK8, MAPRE1, MARCHF6, MARCKS, MARK2, MARVELD1, MAT2A, MATN2, MAU2, MBIP, MBNL1, MCM2, MCM7, MDM2, MDM4, MEAF6, MED1, MED12L, MED13, MED14, MED31, MED6, MED7, MEF2C, MEF2D, MET, METTL13, METTL16, METTL21A, METTL3, MEX3C, MFAP3L, MFF, MGAT2, MGAT4B, MICB, MICU3, MIER3, MINDY2, MIOS, MKI67, MKRN1, MLLT1, MLLT6, MLXIP, MMACHC, MMADHC, MMP24, MMS22L, MN1, MOB1A, MORC3, MORF4L1, MORF4L2, MPRIP, MPV17L2, MRPL15, MRPL19, MRPL37, MRPL51, MRPS16, MRPS27, MRPS35, MSH2, MSH6, MSI2, MSL1, MSL2, MSMO1, MTF1, MTF2, MTMR4, MTPAP, MTPN, MUC5B, MYCBP2, MYH11, MYH9, MYLIP, MYO5A, N4BP2, NAA25, NAA50, NAB2, NADK2, NAP1L1, NARS1, NBEAL2, NBR1, NCAPD2, NCKAP1, NCOA3, NCOA4, NCOA6, NCOA7, NCOR2, NDEL1, NDUFA8, NDUFC2, NECTIN1, NEDD4, NELL2, NES, NEU3, NEXMIF, NF1, NFATC3, NFE2L1, NFE2L2, NFIB, NFIL3, NFRKB, NFYC, NHLRC3, NHSL3, NIPAL1, NKTR, NME1, NME1-NME2, NOC2L, NOCT, NOP56, NOP9, NOTCH2, NOTCH3, NPAS2, NPC1, NPEPPS, NPTN, NR1D2, NR2C1, NR3C1, NRBP1, NRIP1, NRP1, NSD3, NSG1, NSUN7, NT5C1B-RDH14, NUCKS1, NUCLEOLIN, NUFIP2, NUP153, NUP205, NUP210, NWD2, OGA, OGT, OR7C2, ORC6, OSBPL10, OTUD1, OTUD3, OTUD4, P2RX5, PACC1, PAF1, PAFAH1B1, PAFAH1B3, PAK1, PAK2, PALS1, PAM, PAN3, PANK1, PANK3, PANX1, PAPOLA, PARD6G, PATL1, PATZ1, PAXBP1, PBX3, PCDH1, PCNX1, PCNX2, PDCD10, PDE4D, PDE7A, PDGFB, PDIA6, PDIK1L, PDK3, PDP1, PDZD11, PEDS1, PEG10, PEX26, PFKL, PFKP, PFN2, PGAP1, PGK1, PGRMC1, PHB2, PHC3, PHF12, PHF13, PHF6, PHGDH, PHKA1, PHLPP2, PIAS2, PIGA, PIK3C2A, PIKFYVE, PIP4P1, PIPOX, PITPNB, PIWIL4, PJA1, PKD1, PKMYT1, PKN2, PLAG1, PLAGL2, PLEKHA1, PLK1, PLK3, PLOD2, PLPP1, PLPPR4, PLS3, PLXNA2, PLXNB2, PLXND1, PMPCB, PNISR, PODXL, POF1B, POFUT1, POGZ, POLE3, POLG, POLQ, POLR1E, POLR2B, POLR2J, POLR2J3, POMGNT2, PON2, POP5, PPA2, PPAN, PPAN-P2RY11, PPL, PPM1B, PPP1CA, PPP1CB, PPP1R12A, PPP1R13B, PPP1R15B, PPP1R8, PPP2CB, PPP2R1A, PPP2R2A, PPP3CA, PPP4R1, PPP4R2, PPP4R3A, PPP6R1, PPP6R3, PPT2, PPTC7, PRC1, PRDM15, PRDM4, PRDX1, PRDX4, PRICKLE2, PRKAA1, PRKAB2, PRKG1, PROSER1, PRPF19, PRPF38B, PRPF40A, PRPF8, PRR12, PRRC2A, PRRC2C, PSAP, PSAT1, PSMA2, PSMB2, PSMC2, PSMD1, PSMD2, PTAR1, PTBP2, PTDSS1, PTEN, PTGFRN, PTGS1, PTP4A2, PTPN13, PTPN14, PTPN2, PTPN3, PTPN4, PTPRD, PTPRF, PTPRS, PTPRU, PTRH1, PTTG1IP, PUF60, PUM1, PUM2, PURA, PXDN, PXN, PYGB, QKI, QSER1, RAB10, RAB11FIP1, RAB11FIP2, RAB11FIP5, RAB12, RAB3D, RAB40B, RAB5B, RAB5C, RAB6A, RAB7A, RAB8A, RACK1, RAD21, RANBP10, RANBP6, RAP1A, RAPGEF2, RASAL2, RASL11B, RASSF1, RB1, RBBP7, RBFOX2, RBM12, RBM12B, RBM23, RBM26, RBM27, RBM3, RBM43, RBPJ, RBSN, RC3H2, RCOR1, RELCH, REPIN1, RERE, REXO1, RFC1, RFX7, RGMB, RGSL1, RHBDF1, RHEBL1, RHOA, RHOBTB1, RHOF, RMDN3, RNF139, RNF166, RNF213, RNF217, RNF31, RNF38, RNF4, RNPEP, RO60, ROR1, RPL13A, RPL15, RPL22, RPL27, RPL27A, RPL31, RPL35A, RPL4, RPL5, RPLP0, RPN2, RPP40, RPS11, RPS18, RPS24, RPS3, RPS4X, RPS5, RPS6KA3, RPTOR, RRM2, RRM2B, RSBN1, RSBN1L, RSL24D1, RSPRY1, RTF1, RTF2, RTL10, RTN3, RTN4, S100PBP, S1PR3, SACK1F, SACK1H, SACS, SAFB, SALL1, SAMD4B, SAMD8, SAMTOR, SAP18, SAR1B, SAT1, SBNO1, SCAF4, SCAF8, SCP2, SCYL2, SDC1, SDC2, SDC4, SDSL, SEC24C, SEC63, SECISBP2L, SEH1L, SEL1L3, SELENOF, SELENOT, SEMA3A, SEMA6A, SEMA6D, SEMA7A, SEPTIN11, SEPTIN2, SERPINE1, SERPINH1, SERTAD2, SESN1, SESN3, SESTD1, SETBP1, SETD5, SETD7, SETDB1, SF3B1, SF3B2, SF3B3, SFT2D2, SFXN1, SGPL1, SH2D7, SHC1, SHMT2, SHROOM3, SIK1, SIN3B, SINHCAF, SIPA1L3, SIRT5, SKA2, SKIL, SKP2, SLAIN2, SLC16A1, SLC16A7, SLC25A17, SLC25A38, SLC25A44, SLC25A46, SLC2A1, SLC30A1, SLC30A7, SLC35E1, SLC35F3, SLC35F5, SLC35H1, SLC37A3, SLC38A1, SLC38A7, SLC39A4, SLC41A1, SLC52A2, SLC67A2, SLC6A8, SLC71A1, SLC71A2, SLC7A1, SLC7A5, SLF1, SMAD2, SMAD5, SMARCA2, SMARCA4, SMARCAD1, SMC1A, SMC2, SMG1, SMG8, SMIM13, SMOC1, SNAI2, SNRNP200, SNX10, SNX12, SNX2, SNX5, SOCS4, SOCS5, SON, SOS1, SOX11, SOX4, SOX9, SP1, SPAG9, SPATS2L, SPEN, SPINT2, SPIRE1, SPOPL, SPPL3, SPRED1, SPRY4, SPTAN1, SPTLC1, SPTLC2, SQOR, SQSTM1, SRD5A1, SRF, SRRM2, SRSF1, SRSF10, SRSF11, SRSF2, SRSF6, SRSF7, SSB, SSH1, SSR1, SSRP1, SSX2IP, ST7L, STAG1, STAG2, STARD13, STAT3, STK38L, STK4, STK40, STX12, STX16, STX3, SUB1, SUPT16H, SUPT20H, SUPT6H, SURF4, SUSD6, SUV39H2, SUZ12, SYNE2, SYNE3, SYNRG, SYPL1, TAB2, TAF10, TAF15, TAF2, TAF4B, TAOK1, TAPT1, TARS1, TASOR, TASOR2, TAX1BP1, TBC1D15, TBC1D19, TBC1D9, TBL1XR1, TCAIM, TCERG1, TCF7L1, TCF7L2, TCIRG1, TEAD1, TERF2IP, TEX2, TFAP4, TFRC, TGFB2, TGFBR1, TGFBR2, TGS1, THBS1, THEM6, TIMM17A, TIMM22, TIMMDC1, TIPARP, TJP1, TLNRD1, TM9SF3, TMBIM6, TMCC1, TMED5, TMED8, TMEM107, TMEM109, TMEM161A, TMEM165, TMEM170B, TMEM209, TMEM237, TMEM245, TMEM248, TMEM254, TMEM59, TMEM63A, TMEM64, TMPO, TNFRSF10B, TNFRSF12A, TNFRSF21, TNPO1, TNPO2, TNPO3, TNRC18, TNRC6A, TNRC6B, TOB1, TOB2, TOMM70, TONSL, TOR1A, TP53INP1, TPGS2, TPT1, TRAF3, TRAP1, TRAPPC6B, TRIB1, TRIB3, TRIM2, TRIM22, TRIM28, TRIM36, TRIM71, TRIP12, TRMT1L, TRPS1, TRRAP, TRUB1, TSC1, TSC22D2, TSPAN6, TSPAN9, TSR1, TTC1, TTC17, TTN, TUBA1A, TUBA1B, TUBB4B, TUG1, TXNIP, TXNL1, UBAP2L, UBE2A, UBE2D2, UBE2D3, UBE2E2, UBE2Q1, UBE2Z, UBE3A, UBE3C, UBQLN1, UBQLN2, UBR4, UBR5, UBXN2A, UBXN7, UGP2, UHMK1, UNC50, UNG, USP1, USP13, USP19, USP28, USP32, USP34, USP36, USP42, USP46, USP8, USP9X, UTP25, UVSSA, VAMP3, VCAN, VEZF1, VGLL4, VIRMA, VMP1, VPS33A, VPS72, VTA1, WAC, WDHD1, WDR20, WDR26, WDR47, WDR75, WDR82, WEE1, WFS1, WNK1, WNT2, WSB1, WWP2, WWTR1, XBP1, XPO1, XPO4, XPOT, YAP1, YARS1, YBX1, YOD1, YTHDF1, YTHDF3, YWHAZ, YY1, ZBED5, ZBED6, ZBTB10, ZBTB2, ZBTB20, ZBTB22, ZBTB34, ZBTB4, ZBTB41, ZBTB5, ZBTB7A, ZBTB7B, ZC3H12C, ZC3H14, ZDHHC18, ZDHHC3, ZDHHC5, ZDHHC9, ZFAND3, ZFC3H1, ZFP36, ZFP36L2, ZFP91, ZFYVE9, ZHX1, ZIC5, ZKSCAN1, ZMAT3, ZNF100, ZNF106, ZNF14, ZNF202, ZNF223, ZNF254, ZNF268, ZNF274, ZNF280B, ZNF280D, ZNF281, ZNF284, ZNF292, ZNF317, ZNF367, ZNF385A, ZNF391, ZNF431, ZNF460, ZNF470, ZNF473, ZNF518A, ZNF521, ZNF567, ZNF574, ZNF605, ZNF609, ZNF618, ZNF620, ZNF639, ZNF681, ZNF700, ZNF706, ZNF711, ZNF714, ZNF740, ZNF770, ZNF8, ZNF800, ZNF81, ZNF829, ZNFX1, ZNRF2, ZSCAN25, ZSWIM6, ZSWIM8, ZYX

Column: 12885_2025_15284_MOESM2_ESM.xls-STable_3_downregulated_Tarbase-Unnamed_1
Genes (231): AARS1, ABI2, ACTB, ADGRG1, AGGF1, AGO3, AGTPBP1, AMOTL1, ANK2, ANKRD44, APLP2, AQR, ARFGEF1, ARHGAP20, ARHGAP32, ARHGDIB, ARHGEF10L, ARHGEF7, ARID1A, ARID4A, ARL15, ARL6, ASCC3, ASNS, ATG9A, ATL2, ATRAID, ATXN1L, BHLHE40, BLTP3B, BOD1L1, CADM2, CADM4, CAMK2G, CAMSAP1, CCDC112, CCDC80, CCDC88A, CCSER2, CCT7, CCT8, CDKL3, CEP43, CEP44, CFAP97, CKMT1A, CLCN3, CLIP1, CNKSR2, CNOT8, CNTNAP2, CNTNAP4, CSE1L, CSMD1, CSNK2A3, CTDSPL2, DCP1A, DCTN2, DDX42, DEK, DNAJC3, DNAJC6, DPYSL2, DST, DYNC1H1, EMILIN2, EOMES, ERI3, ETV5, FAM133A, FAM13B, FAM171A1, FAM76B, FBXO3, FGFR1OP2, FHL1, FIP1L1, FN1, FNBP1, FNBP1L, FNDC3B, FSCN1, FUCA2, FXR1, GABRA5, GLMN, GOLGB1, GOLPH3, GPR155, GRAMD1B, GRIA2, H1-4, HERC1, HERC2, HNRNPC, HSPH1, IBTK, ISCA1, KBTBD3, KIF21A, KLF7, KPNA1, LEO1, LONP2, LRIF1, LRRC3B, LTN1, MACF1, MAN2A1, MAP1B, MAP3K1, MAP3K12, MAPK1, MAPK6, MARCHF6, MAT2A, MED10, MED18, MKLN1, MORC3, MOSPD2, MRAS, MRPS34, MSL2, MYCBP2, MYH9, MYO10, N4BP2, NCK1, NDUFA1, NDUFS1, NLGN2, NRAS, NRP1, NSD3, NUB1, NUBPL, ONECUT2, PALLD, PAN3, PAPOLA, PBDC1, PBX1, PCDH18, PDE4B, PDE8B, PDZD2, PGM2L1, PLEKHA5, PLEKHB1, PLRG1, PLS3, POMP, PPM1A, PPP1R9A, PRRC2B, PRRC2C, PTPRZ1, QSER1, R3HDM1, RALBP1, RALYL, RANBP3L, RAPGEF5, RBBP6, RCC2, RGS7, RIF1, ROCK2, RORA, SCG3, SDHB, SERPINI1, SIRT1, SLC12A2, SLC39A10, SMARCA1, SMARCA5, SMG7, SORBS1, SOX11, SPART, SPECC1L, SPIN1, SPTAN1, SPTBN1, SRSF10, ST13, STAU2, STT3B, STXBP5, SYN2, SYNE1, TADA2B, TAFA1, TBC1D31, TCEAL7, TCP1, TESK2, TGFBR1, THBS1, THOC7, TLE4, TM9SF3, TMED2, TNPO3, TNR, TOP2B, TRIM32, TRPM7, UBE2B, UBQLN1, UBQLN2, UCHL5, VPS35, VPS50, WBP11, WDR26, WNK1, YTHDF3, YWHAG, ZBED6, ZBTB1, ZC3H11A, ZFAND5, ZNF107, ZNF280B, ZNF462, ZNF595, ZNF624, ZNF697
